Paper: PMC11507535
Source: Rummagene, which extracts columns of genes from supplementary tables. Genes are given as human symbols even where the study used another organism, and not in the table's order.

Column: genes-15-01346.nxml-Table_1-Type
Genes (15): AP4S1, SPAST, GBA2, ATL1, AP4E1, FA2H, SLC52A3, KIF1A, DDHD2, CYP2U1, AP4B1, MTRFR, DDHD1, AP4M1, ALS2

Column: genes-15-01346.nxml-Table_1-Onset
Genes (20): DGUOK, SMN1, B4GALNT1, EXOSC9, BICD2, MORC2, ASCC1, SLC52A2, UBA1, SPG7, UBQLN1, FUS, SPG21, SLC25A46, SIGMAR1, ERLIN2, TK2, TRIP4, ZFYVE26, SPG11

Column: genes-15-01346.nxml-Table_1-Gene
Genes (29): VRK1, SMN1, AP4M1, DDHD2, IGHMBP2, KIF1A, DYNC1H1, ASAH1, AP4S1, TECPR2, AP4B1, FA2H, TRPV4, PIP5K1C, ERBB3, MYBPC1, DDHD1, ATL1, GLE1, CYP2U1, CYP7B1, MTRFR, SCO2, AP4E1, SPAST, LAS1L, SLC52A3, GBA2, UBA1
